Paper: PMC7576210 (part 3 of 4)
Gene lists read by software from the paper's tables and supplementary files (Rummagene). Names were converted to human gene symbols, whatever the organism studied; row order is not kept.

Column: 41598_2020_73706_MOESM3_ESM.xlsx-Common-scf000739_36870
Caption: Identification and prediction of target mRNAs was performed on all DEmiRs (Fig. 2A, Fig. **S2**)  Supplementary Table S2
Genes (35): ALG9 ARF1 BEND3 CACNA1B CHAF1A CHD5 EPB41L5 FSTL3 FYN G3BP2 HBEGF HYDIN IKBKG LYSMD4 LYVE1 MEIS3 MFN2 NDUFS7 PANK4 PKD1 PLPP2 RAPGEFL1 RERGL SLC16A2 SLC7A3 SLC7A5 SOCS5 SRPRA SUZ12 SYT11 VSIG4 WDR24 ZBED6 ZMAT2 ZNF839

Column: 41598_2020_73706_MOESM4_ESM.xlsx-Brain_Upregulated-Target
Caption: hibernating and post-arousal individuals7 was used to assess the expression of DEmiR targets (Table **S3**)  Supplementary Table S3
Genes (535): A2M AANAT ABCC5 ACAP3 ACO1 ACOX1 ACR ACTN4 ACTR2 ADAD2 ADAMTS8 ADCY3 AFDN AGAP2 AGO3 AGPAT3 AK2 AKT1S1 ALDH4A1 ALKBH2 ALYREF ANGPTL4 ANKRD11 ANKRD13B ANKRD39 ANKRD49 ANKS4B ANO6 ANO7 ANXA11 ANXA4 AP1G1 APC2 APEH AREL1 ARFGEF1 ARHGAP23 ARHGAP44 ARID1A ARRB1 ARSG ARV1 ASH1L ASPHD2 ATAD2B ATG16L1 B4GALNT1 BAIAP2 BAZ1B BAZ2A BBS1 BCAT1 BDH1 BICRA BLOC1S5 BNIP2 BNIP3L BPHL BPNT2 BSG BTBD19 BTBD2 BTBD7 C1QL2 CABIN1 CACNA1C CACNB1 CACNG3 CACNG7 CAMK2A CARMIL2 CASKIN1 CASZ1 CBL CBX7 CCDC12 CD200 CD300C CD81 CDC34 CDH24 CDK11B CDK5R1 CDK5RAP2 CDV3 CEL CELF3 CEP135 CEP350 CEP72 CERK CERS1 CGN CHST3 CLCF1 CLCN5 CLCN6 CLEC2B CLEC7A CLIC4 CLPB CNTF COMP COQ6 CORO6 CPLX2 CPNE1 CPSF4 CREBRF CRLF3 CRTC1 CRY2 CSMD2 CSNK1E CSNK1G2 CTSF CYP20A1 CYP26B1 CYSLTR1 DACT1 DDIT3 DDX51 DELE1 DENND1A DENND5B DERL3 DESI1 DET1 DHRS3 DHX37 DIPK1C DLC1 DLG4 DMAC2 DMPK DMWD DNAAF2 DNAJC15 DTNA DTNBP1 DUSP16 E2F4 EFCAB5 EFR3A EGFR EIF4E2 EIF4ENIF1 ELOVL5 EMID1 ENDOV ENG EP300 EPB41 EPHB6 ERMP1 ERRFI1 ETF1 ETV7 FAM13C FAM180B FAM3A FARP1 FASTK FFAR3 FGFR4 FLCN FNBP1 FNBP1L FNDC4 FPGS FSCN1 FUNDC2 GALR1 GANAB GAREM1 GCNT7 GFER GIGYF1 GIT2 GJB1 GLCCI1 GPER1 GPR12 GPR157 GPR19 GRAMD2B GRAMD4 GRIN1 GRPEL2 GTF3C4 GTPBP1 HACL2 HDLBP HEY2 HGH1 HLA-B HLA-DPA1 HOXB5 HOXC6 HPCAL4 HPGD HSP90AA1 HTR2C HYDIN IGSF11 IKZF1 IL31RA IL6ST IMPA2 INSRR IQSEC1 IRAG2 IRAK1 ISCA2 ISLR2 ISM2 ITCH ITGA7 ITGB8 ITPKB JUP KDM2A KDM8 KIAA0319L KIAA1671 KLHDC8A KLHDC8B KLHL28 KMT2A KRAS L3MBTL1 LETM2 LHX6 LINGO3 LMAN2L LRPAP1 LRRC46 LRRC8D LRRC9 LRRK2 LSM14B LYPD6B LYPLA2 MAML1 MAMLD1 MANBA MAP2K3 MAP2K7 MAP3K1 MAP4K2 MAP6 MAPDA MARVELD2 MAZ MBD6 MBLAC1 MEF2C MEIS1 METAP1 MEX3A MFAP3 MFSD6 MICAL1 MICU3 MIDN MLLT1 MMP14 MMP15 MOB1B MOB4 MOCS2 MORN5 MPND MPRIP MPZL1 MR1 MRPL19 MRTFB MTCL1 MTFR1L MTMR3 MTMR4 MXRA5 MYOZ1 NAA40 NABP1 NALF2 NANS NAV1 NCKIPSD NFKB1 NGFR NHERF1 NHSL3 NMRAL1 NOA1 NOVA2 NR4A2 NR4A3 NR5A1 NRBP2 NSF NT5DC2 NTRK1 OCRL OLFM1 OSBPL11 OSBPL6 OSCP1 PAQR4 PARL PCGF2 PCK2 PCYT1B PDE4DIP PDGFB PDK2 PDZD8 PHACTR4 PHKG1 PHLDA3 PHYHIPL PIK3R2 PIK3R3 PITPNB PIWIL2 PKP2 PKP4 PLA2G12B PLAGL2 PLD2 PLEC PLEKHA1 PLPP2 PLS3 PLSCR5 PLXDC1 PLXNA1 PM20D1 PMM2 PNP POMGNT1 POU6F2 PPARGC1B PPFIA4 PPIL6 PPM1G PPM1H PPP1R37 PPP6R1 PRADC1 PRC1 PRCP PRKAG1 PRKCB PROKR1 PRR11 PSAP PSAT1 PSD3 PSMB4 PSMF1 PTPRE PTX4 QKI QRICH1 RAB22A RAC2 RACGAP1 RANBP3 RAP1GAP RAP1GAP2 RAP2C RAPGEF3 RASL11A RBM23 RBPJ RCN1 RELL1 RFTN1 RFX3 RHO RHOBTB2 RHPN1 RING1 RMND5B RNF121 RNF125 RNF144B RNF169 RNF185 RNF44 ROCK1 RPS6KB1 RPUSD1 RUNDC3A SAFB2 SAMD4B SAMHD1 SCN8A SCNN1B SEC14L2 SEC24C SEPSECS SEPTIN11 SETD3 SEZ6 SFN SFPQ SFXN3 SGSM1 SH2B3 SH3YL1 SHANK1 SHE SHISA6 SHISA7 SIK3 SKP1 SLC11A2 SLC23A2 SLC25A19 SLC25A44 SLC2A10 SLC30A2 SLC30A3 SLC35D1 SLC39A13 SLC45A3 SLC4A2 SLC4A4 SLC5A7 SLC7A1 SLC8A2 SLIRP SLITRK5 SMARCB1 SMPD2 SNX12 SORL1 SP1 SPAG5 SPAG6 SPATA13 SPINK2 SPIRE1 SPMIP8 SPON1 SRCIN1 SRRM3 SRSF12 SSBP3 STAC STAG2 STK24 STON2 SUOX SYPL1 TACC1 TADA1 TAF4 TAFA1 TARDBP TARS2 TAX1BP1 TBC1D16 TBC1D8B TBCEL TCF7 TESC TIMM17B TLCD4 TMEM106B TMEM120B TMEM145 TMEM183A TMEM255A TMEM63B TMEM94 TMOD2 TMPRSS12 TMT1A TMX1 TNXB TOR1AIP2 TRHDE TRIM47 TRIM7 TRIP10 TSPAN12 TSR1 TTBK1 TTC22 TUBB2B TXNDC11 TYW1 UAP1 UBE2M UBE2R2 UBR4 ULK2 UNC13A UNC13C USP16 USP30 WDR24 WDR43 WIPF1 WIPI1 WTIP XDH XKR7 XRCC1 YIPF3 ZBTB16 ZFTRAF1 ZGPAT ZIC5 ZKSCAN7 ZMAT3 ZMYND10 ZNF148 ZNF180 ZNF217 ZNF268 ZNF384 ZNF420 ZNF462 ZNF569 ZNF598 ZNF618 ZNF704 ZNFX1 ZSCAN12 ZZEF1

Column: 41598_2020_73706_MOESM4_ESM.xlsx-Brain_Downregulated-Target
Caption: hibernating and post-arousal individuals7 was used to assess the expression of DEmiR targets (Table **S3**)  Supplementary Table S3
Genes (1460): A4GALT AAAS ABCA1 ABCA2 ABCA5 ABCC2 ABCC3 ABCD1 ABHD14B ABI2 ABITRAM ABL1 ABL2 ABTB1 ACACA ACACB ACAD8 ACAD9 ACAP3 ACBD7 ACO1 ACOT2 ACOT8 ACOX2 ACP5 ACTL6B ACTR2 ACVR1B ADAM9 ADAMTS16 ADAMTS17 ADAMTS6 ADCYAP1 ADD1 ADD2 ADGRB2 ADGRG1 ADGRL1 ADIPOR1 ADPGK ADRB3 AFF1 AFF2 AFG2B AGAP3 AGFG2 AGO1 AGO3 AGPAT2 AGPAT3 AHR AIFM3 AK1 AK2 AKAP13 ALG6 AMFR AMOTL1 AMY1A ANAPC4 ANKDD1B ANKFN1 ANKLE2 ANKRD11 ANKRD40 ANKRD49 AP1G1 AP1M1 AP2B1 AP3D1 AP3S1 AQP7 ARCN1 ARFGEF3 ARHGAP23 ARHGAP32 ARHGAP33 ARHGAP45 ARHGAP9 ARHGEF1 ARHGEF10 ARHGEF10L ARHGEF17 ARHGEF18 ARID3A ARL10 ARL2BP ARL5C ARPP19 ARRDC2 ARSG ARSK ARVCF ASAH1 ASB8 ASIC1 ASPG ASXL1 ATAD1 ATF7IP2 ATG13 ATOSB ATP11B ATP13A3 ATP1B3 ATP2A1 ATP2A2 ATP5PB ATP6AP2 ATP7A ATPAF1 ATXN1 ATXN7 ATXN7L3 AZI2 B3GALT1 B4GALT3 B4GALT5 BACE1 BAK1 BAX BBX BCAT1 BCKDHA BCL7B BCL7C BCL9 BCLAF1 BCR BCS1L BEND4 BHLHE41 BICDL1 BMP15 BNC1 BNC2 BNIP2 BNIP3 BNIPL BORA BORCS8-MEF2B BRAP BRAT1 BRD2 BRPF1 BRSK1 BRWD3 BSG BTBD17 BTBD19 BTBD2 BTBD3 BUD13 BZW1 C1GALT1 C1QTNF1 C1QTNF7 C1R C2CD2L CA11 CA6 CACNA1C CACNB3 CACNG3 CACNG7 CADM1 CALCOCO1 CALR CAMK1G CAMK2B CAMK2G CAMK4 CAMSAP2 CAMSAP3 CAND2 CANT1 CANX CAPN6 CAPRIN2 CARNS1 CARS1 CASD1 CASKIN1 CASTOR2 CAVIN4 CBLN1 CBR4 CBX1 CBX7 CBY1 CC2D1B CCAR2 CCDC134 CCDC138 CCDC157 CCDC60 CCDC71 CCDC93 CCKBR CCM2 CCN6 CCNC CCNT1 CCNY CCNYL1 CCT7 CD164 CD276 CD55 CD58 CD72 CD80 CDC25B CDC6 CDCA7 CDH8 CDK18 CDK19 CDK5R1 CDK5RAP1 CDKN1A CDKN1B CDO1 CDR2L CEACAM21 CELF1 CELF3 CELF6 CEP164 CEP43 CERS1 CERS2 CETN3 CFAP263 CFAP36 CFAP52 CFD CFLAR CGNL1 CHD4 CHD5 CHD8 CHKB CIDEC CILP CIRBP CLCF1 CLCN2 CLCN7 CLCNKB CLDN12 CLEC11A CLEC2B CLIC2 CLTB CLTRN CMC4 CMIP CMKLR1 CMTM3 CMTR1 CNGA4 CNN1 CNNM4 CNOT1 CNOT2 CNOT3 CNP CNPY1 CNTF CNTN1 CNTN5 COA7 COBL COG6 COG7 COL15A1 COL19A1 COL4A1 COL7A1 COMP COPS7A COPS8 COQ10A CORO2B CPD CPNE3 CPSF7 CPT1A CPTP CRAT CRCP CREB5 CROCC CRTC1 CSDC2 CSRNP2 CSTF3 CTDNEP1 CTDSP1 CTDSPL2 CTH CTNNAL1 CTSF CTU1 CUL4A CUL5 CUX1 CXXC1 CYB561 CYB5R3 CYP26B1 CYP2A6 CYP2R1 DAAM1 DAB2 DALRD3 DAPK3 DARS2 DCDC2B DCHS1 DCLRE1C DCP2 DDI2 DDIT3 DDX17 DENND1B DENND2D DENND5B DENND6A DENR DFFA DGKI DHCR24 DHH DHRS13 DHRS3 DHX30 DHX37 DHX58 DICER1 DIP2C DIPK1A DIS3 DISP3 DLAT DLC1 DLGAP1 DMAC2 DMXL2 DNAJC15 DNAJC7 DNASE1L1 DNMBP DOC2A DOCK5 DOK4 DOK7 DPH2 DPYD DRAM2 DRAP1 DRC3 DRD2 DRG2 DRGX DSC1 DSEL DUSP16 DUSP3 DVL3 DYRK1A E4F1 EBF3 ECE1 EDA EEF1AKMT3 EFCAB5 EFHC2 EFNB3 EGR3 EHD3 EIF2AK4 EIF2S1 EIF4E2 EIF5AL1 ELAPOR2 ELAVL3 ELOA ELOF1 EMC2 EMID1 EMILIN1 EML2 EML6 EMP2 EMX2 ENC1 ENG ENKUR ENOX1 ENTPD3 EPB41L1 EPB42 EPC1 EPHA1 EPHB1 EPHB2 EPHB3 EPS15L1 EPS8L2 ERAP1 ERCC1 ERGIC2 ERICH6 ESRRA ETNK2 EVI5L EXD1 EXTL3 EZH1 F5 FAAH2 FABP5 FADS1 FAF2 FAM131C FAM13A FAM161B FAM168A FAM168B FAM169A FAM171A2 FAM20B FAM219A FAM81A FARP1 FASTK FBLN5 FBLN7 FBN2 FBXL16 FBXO10 FBXO6 FBXW7 FGD1 FGD4 FGFRL1 FHIP2B FHL3 FHOD3 FIP1L1 FKRP FMNL3 FN3K FNDC4 FNIP1 FOXRED1 FPGS FRAS1 FRRS1 FRY FRZB FXR1 FZD3 FZR1 G2E3 GAB3 GABARAPL2 GABRA2 GABRG2 GABRG3 GAL GALNS GALNT1 GALNT7 GALR1 GAPVD1 GARIN5A GASK1B GCK GCN1 GDA GDF11 GET3 GGH GIGYF2 GIT2 GLG1 GLS2 GLT8D1 GLUD1 GMIP GNAI1 GNAI2 GNAO1 GNB1L GNL3L GOLGA3 GOLIM4 GOLT1B GPA33 GPATCH4 GPATCH8 GPD1 GPD1L GPHA2 GPI GPN1 GPR12 GPR137C GPR173 GPR19 GPR22 GPRC5C GPS1 GPS2 GPT2 GRB2 GRID2IP GRIK3 GRIN1 GRK2 GSAP GTPBP1 GTPBP3 GUCY1A1 GUCY2D GUSB H3-5 HACD4 HADHA HADHB HCFC1 HCN1 HDAC5 HDX HEATR6 HEBP2 HECW1 HEY1 HHEX HHIPL2 HIF3A HIP1 HIP1R HIPK1 HLA-B HLF HM13 HMBOX1 HMG20A HNRNPC HOMER2 HPCAL4 HPGD HSD11B1L HSD17B8 HSPA14 HSPG2 HTR2C HUWE1 HVCN1 HYDIN IDH3B IER3 IFFO2 IFT27 IFT54 IFT57 IGFBP5 IGSF1 IGSF11 IGSF8 IHH IKBKG IKZF4 IL11RA IL17REL IL2RG IL31RA IL6ST IMPA2 IMPDH1 IMPG1 INF2 INHBC INPP5K INTS11 INTS3 INTS6L IPO13 IPO8 IPO9 IQCE IRAG2 IRAK1 IREB2 ISG20L2 ISM2 IST1 ITGA2B ITGA3 ITPRID1 ITPRID2 ITPRIP ITPRIPL1 IVNS1ABP JADE1 JAKMIP2 JMJD4 JPH2 JUP KAT8 KATNIP KAZN KCNA1 KCNAB3 KCND2 KCNIP3 KCNJ15 KCNQ3 KCNQ4 KCTD10 KCTD2 KCTD9 KDELR3 KDM1A KDM2B KDM4B KDM6B KIAA2013 KIF17 KIF19 KIF1B KIF1C KIF21A KIF21B KIF3C KIF5A KIRREL3 KIT KLF6 KLF8 KLHL21 KLRG1 KRT18 KXD1 L1CAM L3MBTL1 LAMB2 LAMC3 LARGE2 LARP6 LATS2 LCMT2 LDB2 LDLRAD1 LDLRAD2 LETM1 LGALSL LGI2 LGTN LIMD2 LIMK1 LIN7A LINGO3 LIPG LMF1 LMLN LMTK2 LNX2 LONRF1 LPCAT3 LPGAT1 LRAT LRIT1 LRP11 LRP3 LRP4 LRRC14 LRRC15 LRRC28 LRRC43 LRRC47 LRRC56 LRRC58 LRRC75A LRRC8A LRRD1 LRSAM1 LSM12 LYPLA2 LYPLAL1 LYSMD2 LYSMD4 LZTS1 MADCAM1 MAFG MAFK MAGI3 MANEA MAP1B MAP1LC3C MAP3K12 MAP3K19 MAP3K3 MAP4K4 MAP6 MAPK1IP1L MAPK3 MAPK8 MAPK8IP3 MAPKAPK3 MAPKBP1 MAPRE1 MAPRE3 MARCHF2 MARCHF8 MARF1 MARVELD2 MBD6 MBLAC1 MBNL3 MBTD1 MCC MECP2 MED16 MED19 METTL13 METTL23 METTL8 MFAP3L MFAP4 MFGE8 MFN1 MGAT3 MGAT5 MIA MICAL1 MICU3 MIEF1 MINDY2 MKNK2 MLLT6 MMP15 MMS19 MOB3A MON1B MORN3 MORN4 MPND MPST MPV17 MPZL2 MPZL3 MR1 MRM3 MRPL57 MRTFB MSL2 MTAP MTCH2 MTCL1 MTCP1 MTFR1L MTMR11 MTMR2 MTSS2 MTUS2 MUL1 MYBL2 MYH11 MYH14 MYH9 MYO1C MYO5A MYOCD N4BP2L1 NAA16 NAA60 NAB2 NABP1 NACC1 NADSYN1 NALCN NALF2 NAT16 NAV1 NAV3 NCAM1 NDE1 NDNF NDUFB4 NEK8 NELFB NEUROD2 NEXMIF NF1 NFASC NFIC NGFR NHS NIBAN1 NLK NMRAL1 NOC3L NOL9 NOP2 NOS1 NPHP4 NPM2 NPRL3 NPTX2 NR4A2 NR5A1 NRBP2 NRG1 NRL NRN1 NRROS NRSN1 NSMF NT5DC3 NUDT16 NUDT6 NUMBL NUP37 NVL NXF1 NXN OCRL OLFM1 OLFML1 OPRM1 OSBPL3 OSBPL7 OSBPL9 OTUD7A OTX2 P2RY11 P4HB P4HTM PABPC4 PACS1 PAIP2B PAK4 PALM2AKAP2 PALMD PANX1 PAPSS2 PAQR7 PARG PCBP4 PCED1A PCGF6 PCK2 PCNP PCYOX1L PDE1A PDE8A PDE8B PDGFB PDIA3 PDIA4 PDZK1 PER1 PEX11B PEX16 PEX5L PFKM PGAM5 PGAP6 PGLYRP3 PGPEP1 PHC3 PHETA1 PHEX PHKA1 PIAS1 PIAS3 PIEZO1 PIF1 PIGY PIH1D2 PIK3C2B PIK3IP1 PINK1 PITPNC1 PIWIL2 PKM PKN1 PKP2 PKP3 PLAC8 PLCD3 PLCE1 PLCG1 PLCG2 PLD2 PLEC PLEK PLEKHA6 PLEKHD1 PLEKHG4B PLEKHG5 PLEKHM2 PLEKHO1 PLK2 PLK3 PLPP2 PLPP3 PLRG1 PLXNA1 PLXNA2 PLXNA3 PLXNC1 PNRC2 PODNL1 PODXL PODXL2 POFUT4 POLA2 POLE3 POLG POLR2B POLR2E POLR3C POT1 POU2F1 POU6F1 PPARGC1A PPFIA4 PPIL6 PPIP5K2 PPM1K PPP1R12C PPP1R16B PPP1R37 PPP1R3F PPP2R2B PPP3CC PPP4R2 PPP4R3B PPP6R1 PRICKLE3 PRKAG1 PRKAR1A PRKCB PRKG2 PROM2 PRP4K PRPF4 PRPH PRRC2B PRRG3 PRRT2 PRSS55 PRSS8 PSEN2 PSMD1 PSME4 PSMF1 PSPH PSTPIP2 PTGFRN PTHLH PTMA PTP4A2 PTPN23 PTPRG PTTG1 PXDN PYGB QRSL1 R3HDM2 R3HDM4 RAB21 RAB30 RAB32 RAB34 RAB36 RAB3IL1 RAB4A RAB4B RAB5A RABGAP1L RAD23A RALGPS1 RALY RAMP2 RAP1B RAP1GAP RAP1GAP2 RAPGEF1 RARS1 RASL11B RASSF5 RAX RBM4B RBM6 RBMS2 RCAN1 RCC1L RCN1 RCOR3 RDH14 REG4 RELA RELL1 RELT RERG RERGL RET RFX3 RFX7 RGS7 RHBDD2 RHOA RIMS4 RIOK2 RMND1 RMND5B RNASEH2A RNASEL RNF103 RNF121 RNF157 RNF17 RNF185 RNF214 RNF34 RNF44 RORC RPP30 RPS24 RPS6KA4 RPS6KB1 RPS6KB2 RRP9 RSPH3 RXRB S100A9 S1PR2 SACK1B SACK1H SAMD14 SAMD4A SAR1B SAT2 SAXO6 SBNO2 SCAF1 SCAI SCAMP1 SCAMP3 SCAND3 SCARA3 SCD SCG3 SCLY SCN1B SCN2B SCN3B SCN4A SCN8A SDC3 SDHC SDS SEC22C SELENOI SEMA3B SEMA3G SEMA4C SEMA4D SEMA4G SEMA6B SEMA6C SENP5 SENP6 SERPINB10 SERPINH1 SESN1 SETD1A SETD1B SETD5 SETD6 SEZ6 SEZ6L SEZ6L2 SF3B3 SFMBT2 SFPQ SFRP5 SGSH SGSM3 SH2B2 SH2D5 SH3BP1 SH3BP2 SH3GL3 SHANK1 SHISAL2A SHKBP1 SHOX SHROOM2 SIDT1 SIDT2 SIGIRR SIN3B SIPA1 SIRAL1 SLC16A3 SLC1A5 SLC1A6 SLC20A2 SLC24A2 SLC25A1 SLC25A22 SLC25A34 SLC25A37 SLC25A53 SLC25A6 SLC27A1 SLC27A3 SLC29A3 SLC2A13 SLC30A3 SLC33A1 SLC33A2 SLC35B3 SLC35D1 SLC35E1 SLC35F5 SLC37A2 SLC38A5 SLC38A9 SLC39A14 SLC39A5 SLC39A7 SLC39A8 SLC44A1 SLC45A3 SLC4A1 SLC4A2 SLC4A3 SLC67A2 SLC6A8 SLC7A10 SLC7A14 SLC7A4 SLC8A1 SLC8A2 SLC9A8 SLIT1 SLMAP SLX4 SMAD2 SMARCAD1 SMARCC2 SMARCD1 SMC1B SMCHD1 SMNDC1 SMPD2 SMURF1 SNF8 SNPH SNRNP27 SNRPA SNRPC SNX15 SNX17 SOCS6 SORL1 SOS1 SOWAHD SOX9 SP1 SPAG1 SPEG SPG11 SPG7 SPHK1 SPINK2 SPMAP2 SPNS2 SPOCK2 SPOCK3 SPPL2A SPPL3 SPR SPRED2 SPSB1 SPTLC3 SRC SRCAP SRCIN1 SRFBP1 SRXN1 SSBP2 SSC4D SSTR2 ST14 ST18 ST3GAL1 ST8SIA5 ST8SIA6 STAMBP STARD4 STAT6 STC1 STEAP2 STK10 STK24 STMN3 STOX2 STRIP1 STRN STX1A STXBP5 SUGP1 SULT4A1 SUN2 SUOX SUSD6 SUZ12 SVEP1 SVIL SYDE1 SYDE2 SYNGR2 SYNJ1 SYNPO2 SYT13 SYVN1 TACO1 TACR3 TAF6 TANC2 TANGO6 TARBP1 TASOR TBC1D10B TBC1D2B TBCEL TBL1X TBX4 TCF7 TCHP TCP11 TCP11L1 TCTN1 TEAD1 TEKT5 TENM1 TENT2 TES TET3 TEX30 TFCP2 TFCP2L1 TGFBR3 TGIF2 TGOLN2 THADA THBS2 THG1L TIMM17B TIMM22 TIMMDC1 TIPIN TLCD2 TLCD3A TLCD3B TLE1 TLK2 TM2D1 TM9SF1 TMA16 TMCC1 TMED9 TMEM101 TMEM107 TMEM119 TMEM127 TMEM132B TMEM132C TMEM132E TMEM135 TMEM145 TMEM14A TMEM14C TMEM150C TMEM151B TMEM175 TMEM179B TMEM201 TMEM33 TMEM35A TMEM37 TMEM59L TMEM8B TMEM97 TMEM9B TMLHE TMOD2 TMOD3 TMPRSS13 TMT1A TMX1 TNFRSF19 TNNI1 TNNI3 TNPO1 TNPO2 TNRC6A TOP1 TOR1AIP2 TOX TP53BP1 TP53I11 TP53INP2 TPD52L2 TPST1 TPST2 TRAF3IP2 TRARG1 TREM2 TRIB1 TRIM39 TRIM41 TRIM56 TRIM65 TRIM7 TRIP12 TSC1 TSEN54 TSPAN33 TSPOAP1 TSR1 TSSK4 TSTD1 TTBK1 TTYH2 TUBB6 TXNDC15 TXNL4B TXNRD2 U2SURP UBA3 UBE2J2 UBE2M UBE2S UBE2Z UBL4A UBL7 UBTF UBXN1 UBXN2A UCK2 ULK1 ULK2 UNC13A UNC80 UPB1 UROS USF2 USP11 USP2 USP28 USP33 USP36 USP46 UVSSA VAMP7 VAT1 VAV2 VCP VDAC2 VDR VEGFA VIT VKORC1L1 VMA21 VPS11 VPS26B VPS33A VPS37B VPS4B VPS72 VWA7 WBP11 WBP2NL WDFY4 WDR24 WDR4 WDR48 WDR76 WDR86 WEE2 WIPI1 WIPI2 WIZ WNK1 WWC1 XKR8 XPNPEP1 XPO5 XRRA1 XYLT1 XYLT2 YJEFN3 YLPM1 YPEL4 ZBED1 ZBED4 ZBTB12 ZBTB16 ZBTB45 ZC3H10 ZC3H4 ZC3H7B ZC3HAV1 ZDHHC23 ZFC3H1 ZFTRAF1 ZFYVE9 ZHX2 ZIC1 ZIC4 ZKSCAN7 ZMIZ1 ZMYM1 ZNF160 ZNF165 ZNF180 ZNF197 ZNF208 ZNF23 ZNF250 ZNF318 ZNF367 ZNF384 ZNF397 ZNF398 ZNF410 ZNF420 ZNF451 ZNF513 ZNF675 ZNF821 ZNF827 ZNF99 ZNFX1 ZP1 ZP3 ZSCAN20 ZSCAN31 ZSWIM4

Column: 41598_2020_73706_MOESM4_ESM.xlsx-Heart_Upregulated-Target
Caption: hibernating and post-arousal individuals7 was used to assess the expression of DEmiR targets (Table **S3**)  Supplementary Table S3
Genes (485): ACOT8 ACRBP ADCYAP1 ADRB3 AGGF1 AGO3 AGPAT3 ALDH4A1 ALG6 ANAPC2 ANGPTL4 ANK1 ANKLE2 ANKRD11 ANKRD13B ANKRD44 ANKS4B ANO7 APBB3 APC2 APEH APOLD1 AREL1 ARHGAP11A ARHGEF12 ARL5A ARPP19 ARRB1 ASH1L ASTE1 ASXL1 ATAD2B ATP6AP2 ATP6V1C2 ATP8B2 B4GALT1 B4GALT7 BAAT BAZ1B BLTP3A BMPR1A BORCS8-MEF2B BRCA1 BTBD2 BTBD3 CABYR CACNA1B CACNG3 CALU CAMKK2 CAMSAP1 CANX CASP6 CCBE1 CCDC82 CCNYL1 CD200 CD44 CDC34 CDH17 CDK11B CDK16 CDK18 CDK19 CDKN1B CDV3 CELF3 CFAP36 CFLAR CHCHD5 CHST13 CKM CLCN2 CLCNKB CLEC1A CMTM3 CNOT2 CNP CNTF COL7A1 CORO6 CPSF6 CRB2 CREBRF CRHR2 CSDC2 CSNK1G2 CTDSPL2 CXADR CYSLTR1 DACT1 DAGLA DALRD3 DCAKD DCBLD1 DDX51 DELE1 DGCR2 DGKD DHODH DHRS3 DISP3 DLC1 DMAC2 DNAAF2 DNAJC7 DOCK8 DPYSL5 DUSP2 DYRK1B E2F4 EAF1 EBF3 ECE1 EEF2 EFCAB5 EFNB3 EGR3 EHD4 EIF4E2 EIF4ENIF1 EIF4G2 EMC3 EMG1 ENG ENO3 EPB41 EPN2 ETF1 ETNK2 EYA3 FAM107A FAM180B FAM234B FAM81A FARP1 FARP2 FBXO28 FBXO40 FCN2 FGFR2 FHIP2A FLCN FNDC4 FOLH1 FOXRED1 FPGS FRMD8 GABARAPL2 GABPB2 GADD45G GAREM1 GAS7 GHR GLCCI1 GNAQ GPC6 GPR137C GPR153 GPR173 GPR19 GREB1L GRIN1 GSTM3 GTPBP1 HADHA HAPLN1 HBEGF HDAC5 HDLBP HIBCH HIPK1 HIVEP3 HM13 HMGB3 HOGA1 HSPG2 HUNK HYDIN IFIH1 IFT140 IFT22 IL11RA IPO9 IQSEC1 IREB2 ISM2 JAK2 JMJD6 KAT8 KCNA4 KCNK1 KDM5A KIF13B KIF27 KLHL17 KLHL28 KMT2A L3MBTL1 LAMP1 LCA5 LHX6 LIMK2 LMO2 LNPEP LPCAT3 LRRC8D LRRK2 LYPLA2 MAP1LC3C MAP2K2 MAP2K3 MAPK1IP1L MAZ MCF2 MCUR1 METTL22 MFGE8 MICAL1 MIEN1 MINDY1 MKNK2 MLLT1 MLLT6 MMRN2 MORN3 MORN4 MORN5 MRTFB MS4A12 MSL3 MTFR1L MTMR7 MYL3 MYO1C MYO5A MYO6 NDFIP2 NDRG1 NDST1 NEUROD2 NF1 NFIC NMRAL1 NOA1 NOL6 NOP58 NOVA2 NPR3 NRL NRP1 NUDCD3 NUDT17 NUDT8 NUP58 NYAP1 OCRL OLFML2A OLFML2B OSBP2 OSBPL11 OSBPL6 OTULINL OVCA2 PACS2 PAFAH1B2 PAG1 PAIP2B PAK3 PAQR3 PARP11 PCGF2 PCNP PDE2A PDE9A PDIA6 PDIK1L PEX11B PGAM5 PHLDA3 PIAS1 PIAS4 PIK3R1 PIK3R3 PIWIL2 PKD1 PKP2 PLA2G12B PLAGL2 PLEKHA3 PLEKHM2 PLPP2 PLXNA1 PLXNA2 PMM2 PNPO POLE3 PORCN POU6F1 PPARD PPFIA4 PPP1R16B PPP1R21 PPP1R36 PPP1R3B PPP1R3F PPP4R3B PRCP PRDM16 PRKAB2 PRKCB PRKG1 PRLR PROM2 PRR11 PRRG3 PRSS8 PSAP PSMD1 PTPRB PXYLP1 QRICH1 QRSL1 QSOX1 RAB14 RAB22A RAB29 RAB34 RAB39B RACGAP1 RALBP1 RALGPS1 RANBP3 RAP1GAP2 RAP2C RARS2 RASA2 RASSF2 RASSF7 RBL1 RBM18 RBM23 RECK RELL1 RELN RELT RFX5 RGS14 RGS7 RHOQ RHOU RIC3 RIMKLB RNF128 RRP9 RSBN1L RTN4RL2 RUMY2 SAFB2 SBK1 SCGN SDC3 SEC14L2 SH3BP5L SH3D19 SH3RF3 SHISA8 SIK2 SIX1 SKP1 SLC13A4 SLC16A6 SLC2A13 SLC35A1 SLC35D1 SLC38A2 SLC40A1 SLC41A3 SLC5A7 SLIRP SMC1B SMPD2 SNAP25 SNPH SNTB2 SORBS1 SPIRE1 SPON1 SPPL3 SRPRA SSBP2 SSH1 SSR1 SSTR2 STARD4 STARD7 STK24 STK38 STMN3 STRN SYN3 SYNDIG1L TARDBP TBC1D1 TBC1D12 TBC1D2 TBL1XR1 TCF7 TELO2 TERF1 TESC TEX38 THBS3 THRB TIPRL TLCD3B TLCD4 TMEM106B TMEM116 TMEM150C TMEM151B TMEM37 TMEM39A TMEM51 TMEM59L TMEM69 TMPRSS13 TMTC4 TNFRSF18 TNNI1 TNNI3 TP53 TP53I11 TPST1 TRAM2 TRHDE TRIM25 TRIM7 TRIM9 TRPM3 TTC1 TTC19 TXNL1 UBE2E3 UBE2R2 UBR4 ULK2 UNC13C URI1 USP16 UTP23 VAMP2 VASH1 VPS37A VSX2 WAPL WDFY3 WDR83 WEE1 XPR1 YJU2 YME1L1 YY1 ZBED1 ZBTB10 ZBTB16 ZBTB7B ZC2HC1A ZDHHC5 ZFYVE26 ZGLP1 ZIC4 ZMAT3 ZMIZ2 ZNF197 ZNF250 ZNF384 ZNF598 ZNF618 ZNF704 ZNF774 ZNF84 ZNF91 ZSCAN12 ZSWIM8

Column: 41598_2020_73706_MOESM4_ESM.xlsx-Heart_Downregulated-Target
Caption: hibernating and post-arousal individuals7 was used to assess the expression of DEmiR targets (Table **S3**)  Supplementary Table S3
Genes (574): AACS AASS ABCA1 ABCC1 ABCC2 ABCD1 ABHD14B ABI2 ABR ACOT2 ACOT8 ACSL6 ADCK2 ADCY7 ADCYAP1 ADD3 ADGRL1 ADRM1 AGO3 AJAP1 ALDH9A1 ANKFY1 ANKRD39 ANKRD52 ANKS4B AP4E1 APPL2 ARF3 ARHGAP23 ARHGAP45 ARHGAP9 ARHGEF1 ARL10 ARL2BP ARMC6 ARPP19 ARSG ARSK ASAH1 ASPG ASXL1 ATF7IP2 ATP1B3 ATP8B2 B3GALT1 B3GAT3 BBX BCKDHA BCLAF1 BEND3 BICD2 BMP8B BOD1L1 BRAP CADM2 CALR CAMK1G CAMK2B CANT1 CASTOR1 CAVIN4 CBY1 CCDC93 CCKBR CCNG1 CCT8 CD80 CDC14A CDIPT CDO1 CDR2 CDT1 CEACAM21 CELF3 CELF6 CEP68 CERS1 CERT1 CETP CFAP263 CFAP52 CGNL1 CHD6 CILP CIRBP CLCNKB CLEC11A CLEC2B CLIC6 CLTB CNNM1 CNOT1 CNOT6 CNP CNTF COA7 COL11A1 COL24A1 COL4A1 COL4A4 COMP CORO2B CPSF2 CRCP CRK CRLS1 CROCC CRTC1 CRYBG3 CSF1 CTDNEP1 CTSF CTSZ CUEDC1 CYB561 DAB2 DALRD3 DAPK3 DCP2 DCTN1 DDX56 DENND1B DENR DHX34 DKKL1 DLC1 DLG1 DNAJC15 DNAJC30 DNAJC5 DNAJC5B DNAJC7 DNMBP DNMT3A DSCAML1 EBF3 EDN2 EFNB3 EIF4E2 EIF4E3 ELOA ELOVL1 ELOVL7 EMILIN1 EML1 EMP2 EMP3 ENO4 EPB41L3 EPHB2 EPS15L1 ERICH6 ESD ETNPPL ETV7 EXOC8 F2 FAAH2 FAM117A FAM124B FAM131C FAM13C FAM168A FAM169A FAM91A1 FAN1 FARP1 FASTK FAT2 FCHO1 FCHSD2 FGD1 FHL3 FHOD1 FHOD3 FIP1L1 FLCN FMR1 FN3K FREM1 FRRS1 FRS3 FZD2 GALE GAPVD1 GARIN3 GARNL3 GCA GCC1 GCNT7 GFER GLG1 GLRX GLT8D1 GMPR GNAI2 GNB4 GNL3 GOSR2 GOT2 GPR107 GPR153 GPR180 GPR183 GPR22 GPR61 GPT2 GRIN2A GRK3 GZF1 HACD4 HADHB HCFC1 HHIPL2 HIF3A HIP1 HIPK1 HLA-B HMGA1 HNRNPA1 HOXA7 HSPG2 HTR1E HYDIN ICMT IDE IDH3B IFT38 IFT57 IGBP1 IGSF8 INF2 INTU IPO8 IQCB1 IRF4 IRF5 IST1 ITPKB ITPRIP JMJD4 KATNAL1 KATNIP KBTBD4 KCNA3 KCND1 KCND2 KCNK6 KCNQ2 KCNQ3 KDM2B KIF15 KIFC2 KLHL20 KLHL25 LAMA5 LAMB2 LAMTOR3 LAYN LDLRAD2 LGALSL LINGO3 LLGL1 LMTK1 LMTK3 LNPEP LNX2 LONRF3 LPP LRRC43 LRRC58 LRRC75A LRRK2 LRRN4CL LTBP2 LYPD2 LYSMD1 LYSMD4 LZTS3 MAFK MAG MAN2C1 MAP2K2 MAP4 MAPK1IP1L MAPRE1 MARF1 MARVELD2 MBD6 MBLAC1 MBNL3 MBOAT7 MCC MEF2C MEGF9 METTL21A METTL8 MGAT3 MID2 MIGA2 MKS1 MLLT1 MMP15 MOB3A MOCS2 MON1B MPHOSPH8 MRPL54 MRPS25 MRTFB MTAP MTSS1 MTUS2 MVP MYH14 MYO9A N4BP2L1 NALF2 NAT16 NAV1 NCALD NDNF NES NEXMIF NF1 NHSL2 NLRP6 NMRAL1 NOC3L NOTCH3 NPAS4 NPC2 NPNT NPRL3 NR2E3 NR2F6 NRG2 NUMA1 NUS1 NVL OLFML1 OSBPL3 P2RY1 P4HTM PAK4 PALM PALMD PAQR4 PAQR7 PCDHA13 PCGF3 PCNP PDE9A PDLIM3 PEX5L PHF13 PHKA2 PHYHIPL PIAS3 PIDD1 PIGX PITPNC1 PITPNM3 PIWIL2 PKN3 PLAGL2 PLCB2 PLCE1 PLCZ1 PLD1 PLEKHA8 PLEKHG4B PLEKHG5 PLEKHH2 PLXNB1 POLR2E POU6F1 POU6F2 PPM1A PPP1R12C PPP1R3C PPP2R5C PPP6R3 PRKG2 PROKR1 PROM2 PRRT2 PSEN2 PSMD1 PSME3 PSME4 PTCRA PXDN PXMP4 PYCR1 QRSL1 RAB21 RAB3IL1 RAB9A RAC2 RAD50 RALGAPB RALGPS1 RAP1GAP RAPGEF3 RARS1 RASEF RBM14 RBPJ RDH14 RELA RERGL RFTN1 RGS1 RHOBTB1 RHOQ RHOT2 RICTOR RIOK2 RNF121 RNF169 RNF185 RNF20 RNF34 RNF44 RORB RPRML RRAS RXRB SAAL1 SACK1B SAMD14 SAMD4A SAXO1 SAYSD1 SBK1 SCAND3 SCARA3 SCN3B SCN4A SCN9A SCUBE1 SDC1 SEC11C SEC62 SEL1L SEMA4C SENP6 SEPHS1 SERAC1 SETD6 SEZ6 SGSH SGTB SH2B2 SH3PXD2B SHANK1 SHROOM4 SIDT1 SIRAL1 SLC16A2 SLC16A3 SLC25A14 SLC25A19 SLC25A34 SLC27A3 SLC2A11 SLC38A5 SLC4A2 SLC4A5 SLC60A1 SLC6A2 SLC6A8 SLC7A4 SLC7A6 SLC7A6OS SLC8A2 SLC9C1 SMARCB1 SMARCD1 SMURF1 SNAP25 SNPH SOD1 SOS1 SPAG17 SPEG SPNS2 SRCIN1 SRRM3 STK10 STK24 STRN SUPT7L SUZ12 SYN3 SYNPO2L TACO1 TAF13 TBC1D1 TBC1D20 TET3 TFPI2 TGFBR3 THADA TIAM1 TLCD2 TLCD3A TLK2 TM9SF1 TMBIM6 TMEM116 TMEM14C TMEM175 TMEM53 TMEM8B TMEM98 TMOD3 TNPO2 TNS2 TOR1AIP2 TOX3 TPRN TRIM7 TRPM7 TSEN15 TSPAN17 TSPAN9 TUFT1 TXNDC12 TXNDC15 TYW1 U2SURP UBE2H UBE2S UBOX5 UBXN2A ULK2 UROD USP11 USP16 USP39 UXT VPS26B WASHC4 WDR24 WDR26 WDR82 WIPI1 WIPI2 XPO4 YJU2 ZAN ZBTB16 ZBTB43 ZC2HC1A ZC3H4 ZC3HAV1 ZCCHC14 ZDHHC16 ZDHHC2 ZFP91 ZFTRAF1 ZFYVE27 ZMYM1 ZMYM2 ZNF106 ZNF160 ZNF197 ZNF365 ZNF398 ZNF609 ZNF827 ZSWIM5

Column: 41598_2020_73706_MOESM4_ESM.xlsx-Skeletal_Muscle_Downregulated-Target
Caption: hibernating and post-arousal individuals7 was used to assess the expression of DEmiR targets (Table **S3**)  Supplementary Table S3
Genes (676): AACS ABL1 ACADSB ACLY ACOT2 ACOT8 ACSL3 ADAM15 ADAMTS2 ADCY1 ADCYAP1 AGGF1 AGPAT3 AGRN AHCYL2 AK4 AKT2 ALDH1A2 AMPD2 ANAPC2 ANKFN1 ANKS4B AP4E1 APBA1 APOL5 ARG1 ARHGAP23 ARHGAP33 ARHGAP9 ARHGDIA ARHGEF10L ARHGEF17 ARID3A ARMC1 ARRDC4 ARSG ASAH2 ASB10 ASPHD2 ATAD2 ATF7IP2 ATG4C ATG9A ATG9B ATOSA ATP6V0A2 ATP8B2 ATPAF1 ATXN2 ATXN7 B4GALT1 BAP1 BCAM BCCIP BCKDHA BCKDK BCLAF1 BMP15 BNC1 BNIP2 BOD1 BRF2 C2CD3 CACNA1E CACNA1H CACNB3 CALR CAMK2G CASP1 CBX2 CC2D1B CCDC106 CCDC69 CCDC93 CCKBR CCM2 CCNG1 CD2BP2 CD83 CD99L2 CDC14B CDC25B CDC42BPG CDC42EP4 CDCP1 CDHR1 CDK11B CDK5R1 CDK5RAP1 CDYL2 CELF1 CELF3 CENPA CERS6 CFAP44 CGNL1 CHD5 CHFR CIMAP1A CIMIP2A CKAP4 CLCNKB CLEC2B CLEC4M CLPB CLSTN3 CLTB CNOT3 CNOT9 COA7 COL4A4 COL7A1 CPEB4 CRCP CRLS1 CSF1 CTDNEP1 CTDSPL CTPS1 CTSA CTSF CXXC1 CYBRD1 DAB2 DAD1 DAGLA DALRD3 DAPK3 DARS2 DCAKD DCP2 DCTN1 DCUN1D5 DENND4C DGAT2 DHODH DHX29 DHX34 DICER1 DLG1 DMAP1 DMXL2 DNAJC30 DNALI1 DNM1L DNMBP DNMT3A DNTTIP1 DQX1 DRAM1 DSC1 DSTYK DUSP14 DUSP26 DUSP7 DVL2 ECE1 EDN2 EEIG1 EFCAB8 EFNA4 EIF2B5 EIF4E2 EIF6 ELAPOR1 ELMO2 ELOVL1 ELOVL7 EMILIN1 EMP2 EPB41L4A EPHB6 EPS15L1 ERCC1 ERV3-1 ESD ESRRA EVI5L EXTL2 F13A1 FAM13C FAM171B FAM177A1 FAM187A FAM20B FARP1 FASTK FBXL19 FBXW7 FES FGD1 FGF7 FGFR4 FHL3 FIBCD1 FLVCR2 FNBP1 FNTB FOXO1 FOXR1 FOXRED1 FUNDC2 FZD2 G3BP2 GABRA5 GABRG3 GAS7 GCA GJA1 GLIS3 GNB4 GOLPH3L GPR107 GPR153 GPR22 GPR37L1 GPS2 GRAMD4 GRAP GRIN2A GRIPAP1 GRK1 GSN GUSB HABP4 HADHB HAS2 HDAC5 HDAC7 HDX HEATR3 HEATR4 HERC1 HGF HIBCH HIF3A HIP1 HIVEP3 HNRNPC HPCAL4 HSP90AA1 HSPA4L HSPG2 HYDIN IDH3A IFFO2 IGDCC4 IGF2BP2 IGFBP2 IL11RA IMP4 INPP4A INTS3 IP6K1 IPO8 IPO9 IRAK4 ISCU ISM2 ITGA2 ITGAM ITIH2 ITPRID1 ITPRIP KATNIP KAZALD1 KBTBD3 KCNA4 KCNAB3 KCNK15 KCNQ2 KCNQ4 KDM2B KDM6B KDM8 KDR KDSR KIAA1217 KIF19 KIF1B KIF3C KLHDC8B KLHL3 L2HGDH LACTBL1 LAMA3 LAMB2 LAMC1 LDLRAD2 LENG1 LGALSL LGI3 LHFPL5 LIMD2 LMBR1 LMTK3 LRIT2 LRRC14 LRRC15 LRRC43 LRRC58 LRRC75A LRRC75B LRRC9 LYL1 LYSMD4 MADCAM1 MAFK MAML3 MAN2C1 MANBA MAP1LC3C MAP1S MAP3K12 MAP3K3 MAP3K9 MAP4 MAPRE1 MAZ MBD6 MBNL3 MBOAT2 MBTD1 MCC MCF2 MCOLN3 MED13 MED19 METAP2 METRNL MFAP4 MGAT3 MICAL1 MINAR1 MLLT1 MMP16 MMP19 MMP3 MNS1 MOGS MON1B MPHOSPH8 MPZ MRM1 MRPL35 MRPL44 MRPS21 MTCH2 MTCL2 MTFR1L MTMR1 MTMR11 MTMR12 MTMR2 MTSS2 MYADM MYCL MYH11 MYH14 MYO9A MYPOP NAA50 NAA60 NALCN NALF2 NAPEPLD NAT16 NAV1 NCBP1 NDE1 NDNF NEXMIF NGFR NINL NOVA2 NR2E3 NRBP2 NUDT1 NUDT6 NUP42 NXN OPCML OTOA OVOL2 P2RY11 P4HTM PACRGL PAIP2 PAK1IP1 PAQR6 PAQR7 PARP3 PATL1 PCDHA13 PCGF2 PCGF3 PCSK1 PCYOX1L PDE8A PDGFRA PDHB PDPR PDS5A PELI2 PEX5L PGM2L1 PHC1 PHF20L1 PHYHIPL PIAS1 PIM1 PIMREG PITPNC1 PKD1 PKP2 PKP3 PLA1A PLCB2 PLD2 PLEK PLEKHG4B PLEKHG5 PLIN3 PLP1 POLD3 POU6F1 PPFIA4 PPFIBP1 PPIL6 PPP1R37 PPP2R1A PPP5C PRCP PRKCB PRKCI PRKD3 PRKG2 PRPF40B PRPS2 PRR14L PRRT1 PRSS12 PSG8 PTGS1 PTPRD PXDN QRSL1 R3HCC1 RAD21L1 RAD23A RALGPS1 RANBP10 RAP1GAP RASEF RBM27 RBM4B RBPJ REEP4 RERG REST RFC1 RFX3 RGMB RGS18 RHOBTB1 RHOQ RIC3 RIMS4 RIPK4 RNF121 RNF128 RNF34 ROBO3 RPL31 RPL7 RPS6KA4 RRAGA RRBP1 RSF1 RSPH3 RSRC1 RTN4RL2 SAAL1 SAMD14 SAP25 SARM1 SCAI SCARA3 SCD5 SCN2B SCN4B SCRIB SEC22C SELENOI SEMA6C SERPINC1 SERPINE1 SESN2 SETX SEZ6 SEZ6L SGO2 SH2B2 SH3PXD2A SHISA2 SHPK SIDT1 SIGIRR SIRAL1 SKIL SLC16A12 SLC16A3 SLC1A3 SLC1A6 SLC24A2 SLC25A1 SLC25A34 SLC2A4 SLC30A5 SLC35D3 SLC41A1 SLC44A5 SLC45A3 SLC4A10 SLC4A2 SLC4A3 SLC4A5 SLC6A16 SLC7A3 SLC7A4 SLC8A2 SLFNL1 SMC1B SMG7 SMPD2 SMURF1 SNAP25 SNAP47 SNPH SNX11 SNX30 SNX8 SOCS5 SOX13 SP1 SPACA5 SPAG5 SPATA25 SPEF1 SPNS2 SPOCK2 SPOP SPR SPRY1 SPTBN5 SRCIN1 SRD5A2 SRPK1 SRRM2 SSBP2 ST3GAL1 STIP1 STK17A STK24 STMN3 STRADA STX1A SUGP1 SUN2 SYT3 SYTL2 TACO1 TAF4 TAGLN3 TBC1D1 TBC1D17 TBC1D20 TBC1D31 TBC1D8 TBL1XR1 TCF4 TCOF1 TCTN3 TEC TENT4A TESK1 TEX9 TFCP2L1 TGFBR3 THRAP3 TIFA TIMM17B TLE1 TLR5 TM2D3 TMEM132B TMEM177 TMEM33 TMEM38A TMEM86A TMEM8B TOM1 TOMM22 TONSL TOP3A TOR1AIP2 TP53 TPGS1 TPGS2 TPX2 TRIM32 TRIM35 TRIM39 TRIM46 TRIM7 TRIM9 TSGA10 TSPAN6 TTC12 TTC38 TTN TTYH3 TUBB1 TUBB6 TUBD1 TWF1 TYRO3 UBA3 UBE2J2 UBE2R2 UBE2S UBE3A UBTF ULK2 UNC13C UNC5A UROD USF3 USP11 USP44 UTP23 VAMP8 VEGFA VKORC1L1 VPS13C VPS28 WAPL WASF3 WDR11 WDR37 WIPI1 WIPI2 WWP2 XKR8 YIPF3 YTHDF1 ZBTB16 ZC3H4 ZDHHC15 ZFTRAF1 ZFYVE19 ZFYVE9 ZIC4 ZKSCAN7 ZMYM1 ZNF143 ZNF197 ZNF395 ZNF398 ZNF618 ZNF665 ZNF687 ZNF821 ZNF99 ZSCAN30 ZSWIM5
